Paper: PMC6554887
Gene lists read by software from the paper's tables and supplementary files (Rummagene). Names were converted to human gene symbols, whatever the organism studied; row order is not kept.

Column: 12894_2019_Article_479.nxml--Positive_correlation
Caption: Of **1**  Top 20 genes with the highest levels of mRNA expression correlation to ISUP grading group of the tumorGeneSH3RF2RNF185VPS36ACP2GEMIN4KIAA0319LKCNK6DPP4CCDC149EPHX2
Genes (10): TROAP, NCAPG2, SPAG5, RUMY4, KIF23, DONSON, CBX1, ABCC5, KIF20A, SMC4

Column: 12894_2019_Article_479.nxml--Unnamed_3
Caption: Of **1**  Top 20 genes with the highest levels of mRNA expression correlation to ISUP grading group of the tumorGeneSH3RF2RNF185VPS36ACP2GEMIN4KIAA0319LKCNK6DPP4CCDC149EPHX2
Genes (10): GEMIN4, VPS36, DPP4, RNF185, KIAA0319L, EPHX2, KCNK6, ACP2, CCDC149, SH3RF2
